Source: Rummagene, which extracts columns of genes from supplementary tables. Genes are given as human symbols even where the study used another organism, and not in the table's order.

Genes (2237): AADACL2 AARS2 ABCA1 ABCA12 ABCA13 ABCA3 ABCA4 ABCA7 ABCB1 ABCB10 ABCB6 ABCB8 ABCC12 ABCC4 ABCC6 ABCC9 ABCD2 ABCF3 ABL1 ABL2 ABLIM2 ABTB3 ACACB ACADM ACAP1 ACAP2 ACCS ACKR1 ACOX3 ACSBG2 ACSL3 ACSM2A ACSS3 ACTL9 ACTRT1 ACVR1C ACY1 ADAM10 ADAM11 ADAM12 ADAM15 ADAM18 ADAM19 ADAM21 ADAM22 ADAM28 ADAM29 ADAM30 ADAM7 ADAMTS1 ADAMTS10 ADAMTS12 ADAMTS13 ADAMTS14 ADAMTS15 ADAMTS16 ADAMTS19 ADAMTS20 ADAMTS5 ADAMTS6 ADAMTSL3 ADARB2 ADAT3 ADCK2 ADGB ADGRB3 ADGRD1 ADGRE2 ADGRE3 ADGRF3 ADGRF4 ADGRG4 ADGRL2 ADGRV1 ADH1B ADNP2 ADORA1 AFAP1 AFAP1L1 AFAP1L2 AFF4 AFM AGAP2 AGBL2 AGBL5 AGRN AGTPBP1 AHCTF1 AHI1 AHNAK AIM2 AKAP1 AKAP10 AKAP11 AKAP12 AKAP13 AKAP3 AKAP6 AKAP9 AKNAD1 AKR1C4 AKT1 ALDH2 ALDH3B2 ALDH8A1 ALDOA ALK ALOX5 ALPK2 ALPK3 ALS2 ALS2CL AMBRA1 AMER1 AMIGO1 AMOTL2 AMPH ANAPC4 ANGPT1 ANK1 ANK2 ANK3 ANKH ANKK1 ANKMY1 ANKRD11 ANKRD13B ANKRD17 ANKRD18A ANKRD30A ANKRD50 ANKRD55 ANKRD6 ANO3 ANO4 ANO5 ANO9 AOC3 APAF1 APBB1 APBB1IP APC APC2 APLF APLP2 APMAP APOB APPL1 AQP8 ARAP2 ARAP3 ARFGEF1 ARFGEF2 ARFRP1 ARHGAP10 ARHGAP18 ARHGAP9 ARHGEF1 ARHGEF11 ARHGEF15 ARHGEF4 ARID1A ARID1B ARID2 ARNT2 ARPP21 ASAP2 ASB11 ASB15 ASB4 ASH1L ASIC5 ASL ASTN1 ASTN2 ATM ATN1 ATP10A ATP10B ATP11A ATP11C ATP12A ATP13A4 ATP1A2 ATP2A3 ATP2B1 ATP8A1 ATR ATRN ATRX ATXN1 AURKA AURKC AXDND1 AXIN1 AXIN2 AXL AZU1 B3GALT4 BAAT BACH2 BAG5 BAIAP2L2 BAP1 BAX BBS9 BCAR1 BCAS1 BCHE BCL11A BCL11B BCL2L13 BCL6 BCO1 BCORL1 BCR BGN BICD2 BICRA BIN1 BIRC6 BLTP1 BMP6 BMPR1B BNC1 BNIP5 BOC BOD1L1 BPIFB2 BPIFB6 BPIFC BRAF BRCA1 BRCA2 BRINP3 BRSK1 BSN BUB1B BUD13 C14orf39 C2CD3 C3 C5 C5orf34 C6 C8B CA10 CABS1 CACNA1B CACNA1F CACNA1I CACNA2D1 CACNA2D3 CACNB2 CAD CADM3 CADM4 CADPS CAMSAP1 CAPN11 CAPN12 CAPN9 CARD11 CARD6 CARMIL1 CARMIL3 CASP14 CASP4 CASP9 CAST CATSPERB CATSPERD CATSPERE CBFA2T2 CBL CBLB CBLL1 CCBE1 CCDC141 CCDC146 CCDC185 CCDC63 CCDC66 CCDC68 CCER1 CCKBR CCNB3 CCNL1 CCR1 CD19 CD1A CD2 CD207 CD300A CD300E CD46 CD93 CDC42BPA CDC45 CDCP1 CDH1 CDH10 CDH11 CDH17 CDH19 CDH2 CDH20 CDH23 CDH5 CDH8 CDHR2 CDK15 CDK19 CDKL2 CDKL5 CDKN2A CDKN2C CDO1 CEACAM20 CEACAM3 CEBPA CECR2 CELA1 CELSR1 CELSR3 CENPE CEP126 CEP152 CEP192 CEP85L CERK CETP CFAP100 CFAP47 CFAP58 CFAP65 CFHR4 CFHR5 CFP CFTR CGN CGNL1 CHD2 CHD3 CHD5 CHD6 CHD7 CHD8 CHD9 CHGA CHRM2 CHRM3 CHRND CHST1 CHST8 CIC CIDEC CILP CLASRP CLCA1 CLCA2 CLCN1 CLCN5 CLEC14A CLIC2 CLIP1 CLPTM1L CLSPN CLSTN2 CMAS CMTR1 CMYA5 CNGB1 CNKSR3 CNRIP1 CNTN1 CNTN3 CNTN4 CNTN6 CNTNAP2 CNTNAP4 COBLL1 COG2 COG3 COL11A1 COL14A1 COL17A1 COL19A1 COL1A1 COL1A2 COL22A1 COL3A1 COL4A1 COL4A4 COL4A5 COL5A3 COL6A3 COL7A1 COL9A1 COLEC11 COLGALT2 COPS3 COPS7B COQ9 CORO7 CPAMD8 CPED1 CPNE6 CPZ CR2 CRB1 CREBBP CRHR2 CRISP2 CRISP3 CRNKL1 CROCC CRX CSF2RB CSMD1 CSMD2 CSMD3 CSNK1A1L CSPG4 CSPP1 CSRNP1 CSRNP3 CSTL1 CTC1 CTIF CTNNA1 CTNNA2 CTNNA3 CTNNB1 CTNND1 CTNND2 CTSC CTTN CUBN CUL1 CUL3 CUL4B CUL9 CUX1 CUX2 CUZD1 CXXC1 CYB5D1 CYB5R4 CYBB CYLC1 CYLC2 CYP1A1 CYP2C18 CYP2C19 CYP3A7 CYP4A11 CYP4A22 DAB2 DACT1 DAXX DBN1 DBT DBX1 DCAF12L1 DCAF12L2 DCAF4L2 DCAF8L1 DCAF8L2 DCC DCHS1 DCHS2 DCLK1 DCLK3 DCLRE1A DCST1 DCSTAMP DCT DCTN1 DCX DDI1 DDIT3 DDX1 DDX10 DDX20 DDX23 DDX3X DDX42 DDX43 DDX46 DDX51 DDX54 DDX59 DDX60 DENND4A DEPDC1 DEPDC5 DES DGKD DGKE DGKI DGKZ DHX29 DHX30 DHX33 DHX36 DHX8 DIAPH2 DIP2C DISP3 DKK2 DLC1 DLEC1 DLG3 DLG5 DLGAP1 DLGAP4 DMAC2 DMD DMPK DNAH1 DNAH11 DNAH17 DNAH3 DNAH5 DNAH6 DNAH8 DNAH9 DNAJC10 DNAJC13 DNAJC21 DNAJC6 DNASE1L3 DNMBP DNMT1 DNMT3A DOCK1 DOCK2 DOCK5 DOK6 DOP1A DOT1L DPAGT1 DPP10 DPP3 DPP6 DPYD DRC7 DRD2 DRD3 DSC1 DSEL DSG2 DSG3 DSP DUOX1 DUOX2 DUSP21 DUSP22 DVL3 DYRK3 DYSF E2F7 EBF3 ECD ECT2 EDEM1 EDIL3 EDRF1 EED EEF1D EEIG2 EFCAB13 EFR3A EGFL6 EGFR EHBP1 EHMT1 EIF3A EIF3M EIF4A2 EIF4G1 EIF5 ELAPOR1 ELAVL4 ELN ELOA2 ELP1 EME2 EMILIN2 EML1 EMSY ENPEP ENPP3 EP300 EPAS1 EPB41L2 EPG5 EPHA1 EPHA10 EPHA2 EPHA3 EPHA4 EPHA5 EPHA6 EPHA7 EPHA8 EPHB1 EPHB4 EPHB6 EPHX2 EPPK1 EPS8L2 ERBB2 ERBB4 ERC1 ERCC6 EREG ERF ERI2 ERICH3 ERICH5 ERN1 ERP27 ESPL1 ESRRG ETFDH ETV1 ETV3L EVC2 EVL EXOC1 EXOC3L1 EXOC4 EXPH5 EYA4 EZH2 F5 F8 F9 FAIM2 FAM107B FAM135B FAM13A FAM161B FAM171A1 FAM171B FAM184A FANCM FASTKD3 FAT2 FAT4 FAXC FBN1 FBN2 FBN3 FBXO30 FBXO34 FBXO38 FBXO40 FBXW7 FCER1A FCRL3 FCRL5 FER FERMT1 FGD1 FGD2 FGD6 FGF14 FGF3 FGFR1 FGFR2 FGFR3 FGFR4 FHIP1B FHIP2A FHOD3 FILIP1 FLG FLG2 FLNA FLNB FLNC FLRT2 FLT1 FLT3 FLT3LG FLT4 FMN2 FMOD FN1 FNDC3B FNDC9 FNIP1 FOCAD FOXL2 FOXM1 FOXN3 FOXP2 FOXP4 FOXRED2 FRAS1 FREM1 FREM2 FRMPD1 FRMPD4 FRZB FSCB FSIP1 FUBP1 FUT1 FUT9 FYB2 FZD3 FZR1 G3BP2 G6PC1 GAB1 GABRA1 GABRA4 GABRA6 GABRB1 GABRD GABRG2 GABRQ GABRR1 GAK GALK2 GALNS GALNT13 GALNT17 GALNT5 GALNTL6 GANAB GAPVD1 GARIN3 GAS2 GAS2L2 GAS2L3 GATA2 GBP3 GCC1 GCK GDF3 GDF9 GEN1 GGA1 GGA3 GHR GIGYF1 GIGYF2 GIMAP1 GIMAP8 GJA8 GJD4 GLB1L2 GLI1 GLI2 GLI3 GLP1R GLRA1 GNA11 GNAQ GNAS GNL2 GNL3L GNPTAB GOLGB1 GOLIM4 GP5 GPATCH1 GPATCH4 GPC3 GPNMB GPR101 GPR142 GPR158 GPR174 GPR45 GPR50 GRB14 GRHL2 GRIA1 GRIA2 GRIA3 GRIA4 GRID1 GRID2 GRIK3 GRIN2A GRIN2B GRIN2D GRIN3A GRK7 GRM1 GRM3 GRM6 GRM7 GSDMB GSDMC GSTM5 GTF2A2 GTF3C4 GUCA1B GUCY1A2 GYPA H2BC5 HAP1 HAPLN1 HAS1 HAT1 HAUS3 HBG2 HDAC4 HDAC9 HDLBP HEATR3 HEATR5B HEATR9 HECW1 HECW2 HELQ HEPACAM HEPH HERC1 HERC2 HESX1 HGF HHIP HHIPL2 HIF3A HIP1 HIPK3 HIPK4 HIVEP3 HK3 HLA-C HLCS HMCN1 HMGCLL1 HMGXB4 HNF1A HNF1B HNF4G HNRNPLL HOXA3 HOXC9 HPS5 HRAS HRG HRNR HSD17B8 HSPA1L HSPA2 HSPG2 HTR1E HTR3C HTR5A HUWE1 HYDIN IARS1 ICAM5 ICE2 IDH1 IDH2 IFIH1 IFT140 IFT38 IGLL1 IGSF21 IKBKE IKZF1 IL13 IL16 IL18RAP IL1RAPL1 IL33R IL4R IL7R IMMT IMPA1 IMPA2 IMPDH1 IMPG1 INHBE INO80 INO80C INPP5J INPPL1 INSRR INTS9 IPO11 IPO13 IPO8 IQGAP2 IQSEC3 IQUB IRF8 IRS2 IRS4 ITGA1 ITGA10 ITGA11 ITGA2 ITGA3 ITGA4 ITGA7 ITGA8 ITGA9 ITGAD ITGAE ITGAL ITGAV ITGB2 ITGB7 ITGB8 ITGBL1 ITIH1 ITIH4 ITIH6 ITK ITPR1 ITPR2 ITPRID2 IZUMO1 JAG1 JAK1 JAK2 JAK3 JAKMIP1 JAKMIP2 JARID2 JMJD1C JMJD7-PLA2G4B JUP KALRN KANK4 KANSL1 KAT2B KAT6B KATNIP KBTBD8 KCNA5 KCNA6 KCNB2 KCNC2 KCNC4 KCNH5 KCNH6 KCNH7 KCNIP1 KCNJ12 KCNJ15 KCNJ8 KCNK16 KCNK17 KCNK5 KCNMA1 KCNS3 KCNT1 KCNT2 KCNV1 KCNV2 KDM1B KDM3A KDM3B KDM6A KDM6B KDR KEAP1 KHDRBS2 KHSRP KIAA0319L KIAA0513 KIAA1671 KIAA1755 KIF14 KIF1A KIF21A KIF21B KIF2B KIF3A KIF6 KIFC3 KIR2DS4 KIR3DL2 KIT KLF5 KLHL4 KLHL6 KLK10 KLK13 KLKB1 KMT2A KMT2C KNTC1 KPNA5 KRAS KRIT1 KRT13 KRT20 KRT38 KRT73 KRT76 KRT83 KRT84 KRT9 KRTAP10-8 KSR2 KTN1 L1TD1 L3MBTL3 L3MBTL4 LAMA1 LAMA2 LAMA3 LAMA4 LAMB1 LAMB2 LAMB4 LARGE1 LARP1 LARP4B LCT LDB1 LDLRAD4 LGALS2 LGI2 LGI4 LGR5 LGR6 LHCGR LIFR LIG1 LILRA1 LILRB1 LINGO1 LINGO2 LIPH LMNB2 LMNTD1 LMTK2 LONRF3 LOXHD1 LPAR5 LRBA LRFN5 LRGUK LRIG3 LRP1 LRP10 LRP1B LRP2 LRP6 LRRC15 LRRC4 LRRC4C LRRC7 LRRC8A LRRC8C LRRC8E LRRIQ1 LRRK2 LRRTM4 LY6G6F LY75 LYST LZTS2 MACF1 MADD MAGEA1 MAGEA4 MAGEB10 MAGEB16 MAGEC1 MAGEC3 MAGEE1 MAGI3 MALSU1 MAMDC4 MAN2A2 MAP1A MAP1B MAP1LC3C MAP2 MAP2K4 MAP2K6 MAP3K10 MAP3K13 MAP3K15 MAP3K6 MAP3K9 MAP4 MAP4K1 MAP4K3 MAP7 MAPK14 MAPK7 MAPK9 MAPKBP1 MAPT MARK4 MASP2 MAST1 MAST2 MATK MCAM MCF2 MCF2L2 MCHR2 MCM2 MCM4 MCOLN1 MCTP2 MDGA2 MDM4 MECOM MED12 MED12L MED13L MED23 MEF2C MEGF8 MEI1 MEPE MERTK MET MFSD2A MGA MIA2 MICAL1 MICALL2 MIGA1 MINAR1 MIP MIS12 MKI67 MKLN1 MKRN3 MLH1 MLH3 MMP15 MMP2 MMP27 MMP8 MMRN1 MOB3B MOCS3 MORC1 MOV10 MPPED2 MPZ MRAS MRE11 MRGPRD MRGPRX1 MROH7 MRPL37 MRTFB MS4A14 MS4A4A MSH2 MSH6 MSI1 MSL2 MTA1 MTA2 MTCL3 MTDH MTERF3 MTF1 MTO1 MTOR MTR MUC16 MUC17 MUC2 MYB MYBPHL MYCBP2 MYCBPAP MYCN MYD88 MYH1 MYH11 MYH2 MYH7 MYH7B MYH9 MYLK MYLK2 MYLK3 MYLK4 MYO15A MYO18B MYO1A MYO1G MYO3A MYO5B MYO7A MYO9A MYOCD MYOD1 MYOM2 MYPN MYRIP MYT1 N4BP2 NAA25 NAALAD2 NALCN NANOG NAV2 NAV3 NBAS NBEA NCAN NCOA2 NCOA3 NCOA6 NCOA7 NCOR1 NCR1 NDC1 NDST3 NDST4 NEB NEBL NEDD4 NEK10 NEK5 NEK6 NEK7 NEK8 NELFA NEXMIF NF1 NF2 NFATC2 NFE2L2 NFE2L3 NFIX NGEF NHLRC3 NHS NIBAN3 NID1 NID2 NIPBL NLGN1 NLGN4X NLRC3 NLRC5 NLRP1 NLRP10 NLRP11 NLRP12 NLRP13 NLRP14 NLRP3 NLRP4 NLRP5 NLRP8 NLRP9 NMUR1 NMUR2 NOL4 NOP9 NOS1 NOS2 NOS3 NOTCH1 NOTCH3 NOTCH4 NOVA1 NOX5 NPAS3 NPAS4 NPC1L1 NPHS1 NPM1 NPSR1 NR0B1 NR1D2 NR1H4 NRAS NRCAM NRDE2 NRK NRXN2 NSD1 NT5E NTNG1 NTRK1 NTRK3 NUCLEOLIN NUDT8 NUFIP2 NUP133 NUP160 NUP188 NUP210 NUP214 NUP54 NUP98 NUTM2G OBSCN OC90 OCA2 ODAD1 ODC1 OGDHL OGT OIT3 OLFM2 ONECUT1 OR10A4 OR10A7 OR10AG1 OR10H4 OR10J1 OR10P1 OR10R2 OR13C3 OR13C5 OR14C36 OR1J1 OR1J2 OR1L1 OR1L3 OR1N1 OR1S1 OR2F1 OR2G6 OR2M2 OR2M3 OR2T1 OR2T2 OR2Y1 OR4B1 OR4C12 OR4C13 OR4D11 OR4D2 OR4E2 OR4K14 OR4Q3 OR4X1 OR51A4 OR51A7 OR51F1 OR51I2 OR51S1 OR51T1 OR52K2 OR52L1 OR52N5 OR52R1 OR56B4 OR5AC2 OR5AR1 OR5D13 OR5D14 OR5F1 OR5H6 OR5J2 OR5L1 OR5M9 OR5V1 OR6A2 OR6C2 OR6F1 OR6M1 OR6S1 OR7D4 OR8B12 OR8D1 OR8D2 OR8H1 OR8K1 OR8K5 OR8S1 OR9K2 ORC1 OSBPL5 OSCP1 OSMR OTOA OTOG OTUD6A OVCH1 OVGP1 P3H2 P4HTM PABPC3 PABPC5 PACC1 PADI2 PADI3 PAK5 PAK6 PALB2 PALLD PAN3 PAPPA PAPPA2 PARL PARP1 PARP8 PARS2 PASK PATJ PAXIP1 PCDH11X PCDH15 PCDH17 PCDH18 PCDH7 PCDHA10 PCDHA13 PCDHA3 PCDHA5 PCDHA6 PCDHA7 PCDHA9 PCDHAC1 PCDHAC2 PCDHB11 PCDHB15 PCDHB16 PCDHB2 PCDHB4 PCDHB5 PCDHB7 PCDHGA1 PCED1A PCGF6 PCIF1 PCNT PCNX2 PCSK2 PCSK5 PCSK6 PDCD11 PDCD4 PDCD6IP PDE12 PDE1C PDE4DIP PDE8B PDGFC PDGFRA PDGFRB PDK3 PDP1 PDPN PDPR PDZRN3 PDZRN4 PEAR1 PEBP4 PEG3 PENK PER1 PFAS PFKM PFKP PGBD3 PGGHG PGLYRP2 PGR PHF10 PHF14 PHF2 PHIP PHKB PI4KA PIAS2 PIGG PIGR PIK3C2B PIK3C3 PIK3CA PIK3CG PIK3R1 PIK3R4 PIP4K2C PIP5K1C PKD1L1 PKDREJ PKHD1 PKHD1L1 PKLR PKN3 PLA2G3 PLA2G4A PLAG1 PLAT PLB1 PLCB1 PLCB2 PLCB4 PLCD3 PLCG1 PLCH1 PLCH2 PLCXD3 PLCZ1 PLD2 PLEC PLEKHA4 PLEKHA7 PLEKHA8 PLEKHG3 PLEKHG6 PLEKHH2 PLEKHH3 PLPP4 PLS1 PLXNA1 PMEL PML PNLIPRP1 PODN POLD1 POLH POLQ POLR2A PON1 POP1 POSTN POTED POU2F1 PPARGC1A PPFIA2 PPFIA3 PPHLN1 PPL PPM1E PPM1F PPP1R10 PPP1R12A PPP1R16B PPP1R17 PPP1R3A PPP1R3F PPP1R9A PPP2R1A PPP2R3A PPP3R2 PPP4C PPP4R2 PPRC1 PRC1 PRDM1 PRDM10 PRDM16 PRDM9 PRELP PREX2 PRKCI PRKCQ PRKD1 PRKD2 PRKD3 PRKDC PRKG1 PRLR PRMT8 PROKR2 PROX1 PRPF8 PRPS1 PRR12 PRR16 PRRC2A PRSS16 PRSS21 PRSS38 PRX PSG1 PSG3 PSG6 PSKH2 PSMC6 PSMD3 PSME4 PSPC1 PSTK PTBP3 PTCH1 PTCHD1 PTCHD3 PTEN PTF1A PTGER3 PTHLH PTK2 PTPN14 PTPRB PTPRC PTPRD PTPRF PTPRH PTPRJ PTPRK PTPRM PTPRN PTPRO PTPRS PTPRT PTPRZ1 PUM1 PWP2 PXDN PYGO2 PYROXD1 PZP QRFPR QRICH2 QTGAL RAB11FIP1 RAB11FIP4 RAB3IL1 RAB8A RAC2 RAD23A RAD51D RADIL RADX RAG1 RAG2 RALGAPA1 RALGAPB RANBP2 RANBP6 RAP1GAP RAP2B RAPGEF1 RAPGEF2 RAPGEF6 RAPH1 RARB RASAL1 RASAL2 RASGRF1 RASGRF2 RASGRP3 RB1 RBBP7 RBBP8 RBFOX1 RBL1 RBM10 RBM19 RBM46 RBM47 RBP3 RELN REPS2 RESF1 REST RET RETREG1 REV3L RFC1 RFC4 RFWD3 RFX2 RFX3 RGL1 RGL2 RGS22 RGS3 RGS6 RGS7 RGSL1 RHBDF2 RIC3 RICTOR RIF1 RIGI RIMBP2 RIMS1 RIMS2 RIN3 RIOK1 RIPK4 RNF113A RNF123 RNF20 RNF213 RNPEPL1 ROBO2 ROBO4 ROR1 ROR2 RP1 RP1L1 RPGRIP1 RPRD1A RPS6KA2 RPS6KA3 RPS6KA6 RPS6KC1 RPS6KL1 RPTOR RREB1 RRP9 RSPH10B2 RSPH6A RSPO2 RTTN RUNX1 RUNX1T1 RYR1 RYR2 RYR3 S100A7A S1PR4 SACK1B SACS SAFB SAMD15 SAP130 SAXO6 SBNO1 SCAF4 SCARA3 SCARF2 SCGN SCN10A SCN11A SCN1A SCN2A SCN3A SCN4A SCN5A SCNN1B SCRIB SCUBE1 SDCBP2 SEC14L3 SECISBP2L SEMA3B SEMA4C SEMA4G SEMA5B SEMA6D SEMG1 SEPHS2 SEPTIN4 SERPINA10 SERPINA12 SERPINA6 SERPINB7 SERPINE2 SETD2 SETDB1 SF3B1 SF3B4 SFMBT2 SFRP1 SFTPB SGK1 SGMS2 SH2D3C SH3BP4 SH3GL2 SH3GL3 SH3RF1 SH3TC1 SHC3 SHQ1 SHROOM2 SI SIDT1 SIGLEC1 SIGLEC8 SIGLEC9 SIK3 SIM1 SIPA1L1 SIX4 SKAP1 SKIC2 SLAMF6 SLC12A4 SLC12A5 SLC12A6 SLC12A7 SLC13A5 SLC15A2 SLC16A9 SLC17A1 SLC17A7 SLC1A6 SLC1A7 SLC22A7 SLC22A9 SLC24A4 SLC25A10 SLC25A13 SLC25A23 SLC25A26 SLC25A33 SLC25A47 SLC25A51 SLC26A11 SLC26A4 SLC26A5 SLC26A8 SLC2A10 SLC30A8 SLC33A1 SLC39A10 SLC41A2 SLC43A3 SLC44A4 SLC44A5 SLC4A10 SLC4A5 SLC6A18 SLC6A19 SLC6A3 SLC6A5 SLC6A7 SLC7A11 SLC7A7 SLC8A1 SLC8A3 SLC9A2 SLC9A3 SLC9C1 SLC9C2 SLCO1B1 SLCO1B3 SLCO1C1 SLCO2A1 SLCO4C1 SLIT2 SLITRK2 SLITRK4 SLK SLX4 SMAD4 SMARCA2 SMARCA4 SMARCAD1 SMARCAL1 SMARCB1 SMARCC2 SMC6 SMG1 SMG5 SMG7 SMO SMYD4 SNAP25 SNCAIP SNRK SNRNP200 SNTG2 SNX19 SNX20 SNX21 SNX25 SOCS1 SOHLH1 SOHLH2 SORBS1 SORCS1 SORCS3 SORL1 SOS1 SOX5 SP110 SP3 SPAG17 SPAG5 SPARCL1 SPAST SPATA21 SPDEF SPEN SPG11 SPHKAP SPIC SPMIP4 SPN SPO11 SPOCD1 SPOCK3 SPP2 SPPL2C SPRED3 SPTA1 SPTAN1 SPTB SPTBN2 SPTBN4 SRARP SREBF2 SRGAP3 SRRM2 SRRT ST8SIA3 STAB1 STAB2 STAC STAC2 STAG3 STARD8 STAT1 STAT4 STK10 STK11 STK31 STK32A STK32C STK36 STK39 STMN4 STON1-GTF2A1L STON2 STRADB STRBP STX12 SUCLA2 SULF1 SULF2 SUN5 SUPV3L1 SUSD3 SYK SYNE1 SYNE2 SYT10 SYT16 SYT5 SYT6 SYT9 SZT2 TACC2 TAF1 TAF1L TAF4B TAF7L TAFA2 TAOK3 TBC1D2B TBCEL TBCK TBR1 TBX15 TBX18 TBX22 TBX4 TCF12 TCF7L1 TCHHL1 TCOF1 TDRD6 TDRD7 TDRD9 TEC TECPR2 TECTA TEK TEKT3 TEKT4 TENM1 TENM4 TENT5D TERT TESK1 TESK2 TET2 TEX26 TF TFAP2D TFCP2L1 TFR2 TG TGFBR2 TGM3 TGM5 TGS1 THAP9 THBS2 THBS3 THOC5 THRB TIAM1 TIMELESS TIPIN TJP2 TKTL2 TLL1 TLN1 TLN2 TLR3 TLR4 TLR7 TLR9 TMC5 TMEM123 TMEM131L TMEM132B TMEM132D TMEM225 TMEM37 TMEM82 TMPRSS11A TMPRSS4 TMPRSS6 TMTC4 TNFAIP3 TNFRSF9 TNK2 TNKS2 TNNI3K TNPO1 TNR TNS1 TNS4 TOMM40L TOP1 TOP2A TOP2B TOP3A TP53 TP53BP1 TP63 TPBG TPO TPR TPTE TPTE2 TRAIP TRAPPC10 TRIM16 TRIM29 TRIM42 TRIM5 TRIM58 TRIM63 TRIM67 TRIM7 TRIM9 TRIO TRIOBP TRIP11 TRIP12 TRMT13 TRPA1 TRPC4 TRPC5 TRPC6 TRPM1 TRPM2 TRPM4 TRPM5 TRPM6 TRPM7 TRPS1 TRRAP TSC1 TSC2 TSHR TSHZ2 TSHZ3 TSN TSPOAP1 TTBK2 TTC3 TTF1 TTI1 TTLL3 TTN TUBA3C TUBD1 TULP1 TXNDC2 UBASH3B UBE2O UBE4B UBQLNL UBR4 UBR5 UBXN7 UCP1 UGT1A1 UGT1A9 UGT2B28 UGT2B7 ULK1 UNC13B UNC13C UNC45B UNC5B UNC79 URB2 USH1G USH2A USHBP1 USP24 USP26 USP30 USP31 USP34 USP37 USP44 USP47 USP53 USP54 USP6 USP8 USPL1 UTP14C UTP20 UTRN VAC14 VARS2 VAV1 VCAN VEGFD VHL VIM VIPR2 VIRMA VPS13A VPS13B VPS13C VPS13D VPS18 VPS39 VPS72 VSTM4 VWF WASF3 WDCP WDFY3 WDR17 WDR35 WDR44 WDR48 WDR53 WDR7 WDR91 WDR93 WIF1 WIPF2 WNK1 WNK2 WNT10B WNT2 WRNIP1 WT1 WWP2 XDH XIRP1 XIRP2 XKR7 XPNPEP1 XPO5 XPO7 XRCC5 ZAN ZAP70 ZBTB21 ZBTB32 ZBTB4 ZC3H7A ZC3H7B ZCCHC7 ZDHHC14 ZEB1 ZEB2 ZFC3H1 ZFHX4 ZFP2 ZFP28 ZFP64 ZFYVE26 ZGRF1 ZHX2 ZKSCAN2 ZMIZ2 ZMYND8 ZNF148 ZNF160 ZNF189 ZNF217 ZNF26 ZNF28 ZNF281 ZNF282 ZNF317 ZNF318 ZNF333 ZNF334 ZNF343 ZNF385D ZNF432 ZNF438 ZNF442 ZNF454 ZNF471 ZNF518B ZNF528 ZNF536 ZNF546 ZNF560 ZNF569 ZNF574 ZNF605 ZNF624 ZNF638 ZNF668 ZNF696 ZNF711 ZNF761 ZNF782 ZNF804A ZNF804B ZNF827 ZNF830 ZNF879 ZNHIT6 ZNRF4 ZSCAN4 ZSCAN5A ZSWIM2 ZZEF1 ZZZ3
Column: 13277_2014_2444_MOESM3_ESM.xls-Sheet1-Supplementary_Table_3
Caption: (XLS 245 KB)

Genes (2055): AARS2 ABCA1 ABCA12 ABCA13 ABCA3 ABCA4 ABCA7 ABCB1 ABCB10 ABCB11 ABCB6 ABCB8 ABCC4 ABCC6 ABCC9 ABCD2 ABCF2 ABCF3 ABL1 ABL2 ABLIM2 ABTB3 ACACB ACADM ACAP1 ACAP2 ACCS ACKR1 ACKR3 ACOX3 ACSL3 ACSM2A ACSS3 ACTL9 ACVR1C ACY1 ADAM10 ADAM12 ADAM15 ADAM18 ADAM19 ADAM21 ADAM22 ADAM29 ADAM30 ADAM33 ADAMTS10 ADAMTS12 ADAMTS15 ADAMTS16 ADAMTS19 ADAMTS20 ADAMTS5 ADAMTS6 ADAMTSL3 ADARB2 ADAT3 ADCK2 ADD3 ADGB ADGRA2 ADGRB1 ADGRB3 ADGRD1 ADGRE2 ADGRE3 ADGRF3 ADGRF4 ADGRG4 ADGRL2 ADGRL3 ADGRV1 ADH1B ADNP2 ADORA1 AFAP1 AFAP1L1 AFAP1L2 AFF4 AFM AGAP2 AGBL2 AGBL5 AGTPBP1 AHI1 AHNAK AIM2 AKAP1 AKAP11 AKAP12 AKAP13 AKAP6 AKAP9 AKR1C4 AKT1 ALDH2 ALDH3B2 ALDH8A1 ALDOA ALK ALOX5 ALPK2 ALPK3 ALS2 ALS2CL AMBRA1 AMER1 AMIGO1 AMOTL2 ANAPC4 ANGPT1 ANK1 ANK2 ANK3 ANKK1 ANKMY1 ANKRD11 ANKRD13B ANKRD17 ANKRD18A ANKRD30A ANKRD35 ANKRD50 ANKRD55 ANKRD6 ANO3 ANO4 ANO5 ANO9 AOC3 APAF1 APBB1 APBB1IP APC APC2 APLF APLP2 APMAP APOB AQP8 ARAP2 ARAP3 ARFGEF1 ARFGEF2 ARFRP1 ARHGAP10 ARHGAP11A ARHGAP18 ARHGAP21 ARHGAP25 ARHGAP9 ARHGEF1 ARHGEF11 ARHGEF15 ARHGEF4 ARID1A ARID1B ARID2 ARNT2 ARPP21 ASAP2 ASB4 ASH1L ASL ASPM ASTN1 ASTN2 ASXL1 ATM ATN1 ATP10A ATP10B ATP11A ATP11C ATP12A ATP13A4 ATP13A5 ATP1A2 ATP2A3 ATP2B1 ATP8A1 ATR ATXN1 AURKA AURKC AXDND1 AXIN1 AXIN2 AXL AZU1 B3GALT4 BAAT BABAM2 BACH2 BAG5 BAIAP2L2 BAP1 BAX BAZ1B BBS9 BCAR1 BCAS1 BCHE BCL11A BCL11B BCL2L13 BCL6 BCORL1 BGN BICD2 BIN1 BIRC6 BMP6 BMPR1B BNC1 BNIP5 BOC BOD1L1 BPIFB2 BPIFB6 BPIFC BRAF BRCA1 BRCA2 BRCC3 BRINP3 BRSK1 BSN BUD13 C14orf39 C2CD3 C3 C5 C5orf34 C6 CA10 CABS1 CACNA1B CACNA1F CACNA2D3 CACNB2 CAD CADM3 CADM4 CADPS CALCR CAMSAP1 CAPN11 CAPN12 CAPN9 CARD6 CARMIL1 CARMIL3 CASP14 CASP4 CASP9 CAST CATSPERB CATSPERD CATSPERE CBFA2T2 CBLB CBLL1 CCBE1 CCDC141 CCDC146 CCDC18 CCDC181 CCDC185 CCDC63 CCDC68 CCDC78 CCER1 CCKBR CCNB3 CCNL1 CCR1 CD19 CD1A CD2 CD207 CD300A CD300E CD46 CD86 CD93 CDC42BPA CDC42BPB CDC45 CDCP1 CDH1 CDH10 CDH11 CDH17 CDH19 CDH2 CDH20 CDH23 CDH5 CDH8 CDHR2 CDK15 CDKL2 CDKL5 CDKN2A CDO1 CEACAM20 CEACAM3 CEBPA CECR2 CELA1 CELSR1 CELSR3 CENPE CEP126 CEP170B CEP192 CERK CETP CFAP100 CFAP47 CFAP58 CFAP65 CFHR4 CFHR5 CFP CGN CGNL1 CHD2 CHD3 CHD5 CHD6 CHD7 CHD8 CHD9 CHRM2 CHRM3 CHRND CHST8 CIC CIDEC CILP CLASRP CLCA2 CLCN1 CLCN3 CLEC14A CLIP1 CLPTM1L CLSPN CLSTN2 CMAS CMTR1 CMYA5 CNGB1 CNKSR3 CNNM4 CNRIP1 CNTLN CNTN1 CNTN3 CNTN4 CNTN6 CNTNAP2 CNTNAP4 COBLL1 COG2 COL11A1 COL12A1 COL14A1 COL17A1 COL19A1 COL1A1 COL1A2 COL22A1 COL3A1 COL4A1 COL4A4 COL4A5 COL5A3 COL6A3 COL7A1 COL9A1 COLEC11 COLGALT2 COPS7B COQ9 CORO7 CPA3 CPAMD8 CPED1 CPNE6 CPS1 CPZ CR2 CRB1 CREBBP CRHR2 CRISP3 CRISPLD1 CRNKL1 CROCC CRX CSF2RB CSMD1 CSMD2 CSMD3 CSNK1A1L CSPG4 CSPP1 CSRNP3 CST11 CTC1 CTIF CTNNA1 CTNNA2 CTNNA3 CTNNB1 CTNND2 CTSC CTTN CUBN CUL3 CUL4B CUL9 CUX1 CUX2 CXXC1 CYB5D1 CYB5R4 CYBB CYP1A1 CYP2C18 CYP3A7 CYP4A11 CYP4A22 DAB2 DACH1 DBN1 DBT DCAF12L2 DCAF4L2 DCAF8L2 DCC DCHS1 DCHS2 DCLK1 DCLK3 DCLRE1A DCN DCST1 DCSTAMP DCT DCTN1 DDI1 DDIT3 DDX20 DDX23 DDX3X DDX42 DDX43 DDX46 DDX51 DDX54 DDX59 DENND4A DEPDC5 DES DGKD DGKE DGKG DGKI DGKZ DHX29 DHX30 DHX33 DHX36 DIAPH2 DICER1 DIP2C DISP3 DKK2 DKK3 DLC1 DLEC1 DLG3 DLGAP1 DLGAP4 DMD DNAH1 DNAH17 DNAH5 DNAH6 DNAH8 DNAH9 DNAJC10 DNAJC13 DNAJC21 DNAJC24 DNAJC6 DNMT1 DNMT3A DOCK1 DOCK2 DOK6 DOP1A DPAGT1 DPP10 DPP3 DPP6 DPYD DRD2 DRD3 DSC1 DSEL DSG2 DSG3 DSP DUOX2 DUSP22 DVL3 DYRK3 DYSF E2F7 EBF3 ECD ECT2 EDEM1 EDRF1 EEIG2 EFCAB13 EFCAB6 EFEMP1 EFR3A EGFL6 EGFR EHBP1 EHMT1 EIF3A EIF3M EIF4A2 EIF4G1 EIF5 ELAPOR1 ELN ELOA2 ELP1 EME2 EML1 EMSY ENDOU ENPEP ENPP1 ENPP3 EP300 EPAS1 EPB41L2 EPG5 EPHA1 EPHA10 EPHA2 EPHA3 EPHA4 EPHA6 EPHA7 EPHA8 EPHB1 EPHB6 EPHX2 EPPK1 EPS8L2 ERBB2 ERBB4 ERBIN ERC1 ERCC3 EREG ERF ERI2 ERICH3 ERICH5 ERICH6 ERN1 ERP27 ESPL1 ESRRG ETFDH ETS1 ETV1 ETV3L EVC2 EXOC1 EXOC3L1 EXOC4 EXPH5 EYA1 EYA4 EZH2 F5 F8 FAIM2 FAM107B FAM117A FAM135B FAM13A FAM161B FAM171A1 FAM171B FAM184A FAM234B FANCD2 FASTKD3 FAT2 FAT4 FAXC FBN1 FBN2 FBN3 FBXO30 FBXO38 FBXO40 FBXW7 FCER1A FCRL3 FCRL5 FER FERMT1 FGF3 FGFR1 FGFR2 FGFR3 FGFR4 FHIP1B FHOD3 FILIP1 FLG FLG2 FLNB FLNC FLRT2 FLT1 FLT3 FLT3LG FLT4 FMN2 FMOD FN1 FNDC3B FNDC9 FNIP1 FOCAD FOXL2 FOXM1 FOXN3 FOXP2 FOXP4 FOXRED2 FREM1 FREM2 FRMPD1 FRMPD4 FRZB FSCB FSIP1 FSTL5 FTCD FUT9 FYB2 FYN FZD3 G3BP2 G6PC1 GAB1 GABRA1 GABRA4 GABRA6 GABRD GABRG1 GABRG2 GABRQ GABRR1 GALNS GALNT13 GALNT17 GALNT5 GANAB GAPVD1 GARIN3 GARRE1 GAS2 GAS2L2 GAS2L3 GATA2 GATA3 GBP3 GCC1 GCK GDA GDF3 GDF9 GEMIN5 GEN1 GGA1 GGA3 GIGYF1 GIGYF2 GIMAP1 GIMAP8 GJA8 GJD4 GLB1L2 GLI1 GLI2 GLI3 GLIPR1 GLP1R GLRA1 GNA11 GNAQ GNAS GNL2 GNL3L GNPTAB GOLGB1 GOLIM4 GP5 GPATCH1 GPATCH4 GPNMB GPR142 GPR158 GPR45 GRB14 GRIA2 GRIA3 GRIA4 GRID1 GRIK2 GRIK3 GRIN2A GRIN2B GRIN2D GRIN3A GRK7 GRM1 GRM3 GRM6 GRM7 GSDMC GTF2A2 GTF3C3 GTF3C4 GUCA1B GUCY1A2 GYPA H2BC5 HAPLN1 HBG2 HDAC9 HDLBP HEATR5B HECW1 HECW2 HELQ HELZ HEPACAM HEPH HERC2 HESX1 HGF HHIP HHIPL2 HIF3A HIP1 HIPK3 HIPK4 HIVEP1 HIVEP3 HLA-C HLCS HMCN1 HMGCLL1 HMGXB4 HNF1B HNRNPLL HOXA3 HOXC9 HPS5 HRAS HRG HRNR HSD17B8 HSPA1L HSPA2 HSPG2 HTN1 HTR1E HTR3C HTR5A HUWE1 HYDIN IARS1 ICAM5 ICE2 IDH1 IDH2 IFIH1 IFT140 IFT38 IKBKB IKBKE IKZF1 IKZF3 IL13 IL16 IL18RAP IL33R IL4R IL7R IMMT IMPA1 IMPA2 IMPDH1 INHBE INO80 INPPL1 INSRR INTS9 IPO13 IPO8 IQGAP2 IQSEC3 IQUB IRS2 IRS4 ITGA10 ITGA11 ITGA2 ITGA4 ITGA6 ITGA7 ITGA8 ITGAE ITGAL ITGAV ITGB2 ITGB7 ITGB8 ITGBL1 ITIH1 ITIH4 ITIH6 ITK ITPR1 ITPR2 ITPRID2 ITSN2 JAG1 JAK1 JAK2 JAK3 JAKMIP1 JAKMIP2 JARID2 JMJD7-PLA2G4B KALRN KANK4 KANSL1 KAT2B KAT6A KATNIP KCNA5 KCNA6 KCNC2 KCNC4 KCNH5 KCNH6 KCNH7 KCNIP1 KCNJ12 KCNJ15 KCNJ8 KCNK16 KCNK17 KCNK5 KCNMA1 KCNQ3 KCNS3 KCNT1 KCNT2 KCNV1 KCNV2 KDM1B KDM3A KDM3B KDM5B KDM6A KDM6B KDR KEAP1 KHDRBS2 KHSRP KIAA0319L KIAA1671 KIAA1755 KIF16B KIF1A KIF1B KIF21A KIF21B KIF2B KIF3A KIF6 KIFAP3 KIFC3 KIR3DL2 KIT KL KLF5 KLK10 KLK13 KLKB1 KMT2A KMT2C KMT2E KNTC1 KPNA5 KPRP KRAS KRIT1 KRT13 KRT38 KRT73 KRT76 KRT83 KRT9 KRTAP10-8 KSR2 KTN1 L3MBTL3 LAMA1 LAMA2 LAMA3 LAMA4 LAMB1 LAMB2 LAMB4 LAMC2 LAMTOR5 LARGE1 LARP1 LCT LDLRAD4 LGALS2 LGI2 LGI4 LGR5 LGR6 LHCGR LIFR LIG1 LILRA1 LILRB1 LINGO1 LINGO2 LIPH LMNB2 LMNTD1 LMTK2 LONRF3 LOXHD1 LPAR5 LRFN5 LRGUK LRIG3 LRP1 LRP10 LRP1B LRP2 LRP6 LRRC4 LRRC41 LRRC8A LRRC8C LRRC8E LRRFIP1 LRRIQ1 LRRK2 LRRTM4 LTBP1 LY6G6F LYST LZTS2 MACF1 MAGEA1 MAGEA4 MAGEC1 MAGEC3 MAGEE1 MAGI3 MALSU1 MAN2A2 MAP1A MAP1LC3C MAP2 MAP2K4 MAP2K6 MAP3K10 MAP3K13 MAP3K15 MAP3K6 MAP3K9 MAP4 MAP4K1 MAP4K3 MAPK13 MAPK14 MAPK7 MAPK9 MAPKBP1 MAPT MARK4 MASP2 MAST1 MAST2 MATK MCAM MCF2L2 MCHR2 MCM2 MCM3AP MCOLN1 MCTP2 MDGA2 MDM4 MECOM MED12L MED13L MED23 MEF2C MEGF8 MEPE MERTK MET METTL3 MFSD2A MGA MICAL1 MICAL2 MICALL2 MIGA1 MINAR1 MIP MIS12 MKI67 MKLN1 MLH1 MLH3 MMP15 MMP16 MMP2 MMP27 MMP8 MOB3B MOCS3 MORC1 MOV10 MPL MPZ MRAS MRE11 MRGPRD MRGPRX1 MROH7 MS4A14 MS4A4A MSH2 MSH6 MSI1 MSL2 MTA2 MTCL3 MTDH MTERF3 MTF1 MTMR3 MTO1 MTOR MTR MUC16 MUC17 MUC2 MYB MYBPHL MYCBP2 MYCN MYD88 MYH11 MYH2 MYH7 MYH7B MYH9 MYLK MYLK2 MYLK3 MYLK4 MYO15A MYO18B MYO1A MYO1G MYO3A MYO5B MYO7A MYO9A MYOCD MYOD1 MYRIP MYT1 NAALAD2 NALCN NAV2 NAV3 NBAS NBEA NCAN NCAPG2 NCOA2 NCOA3 NCOA6 NCOA7 NCOR1 NCR1 NDC1 NDST3 NDST4 NEB NEBL NEDD4 NEK10 NEK5 NEK6 NEK7 NEK8 NELL1 NF1 NF2 NFASC NFATC2 NFE2L2 NFE2L3 NFIA NFIX NGEF NHLRC3 NID1 NID2 NIPBL NLGN1 NLGN4X NLRC3 NLRC5 NLRP1 NLRP10 NLRP11 NLRP12 NLRP13 NLRP14 NLRP3 NLRP4 NLRP5 NLRP8 NLRP9 NME8 NMUR1 NMUR2 NOL4 NOP9 NOS1 NOS2 NOS3 NOTCH1 NOTCH2 NOTCH3 NOTCH4 NOVA1 NPAS3 NPC1L1 NPHS1 NPM1 NPR1 NPSR1 NR1D2 NR1H4 NRAP NRAS NRCAM NRDE2 NRK NRXN2 NRXN3 NSD1 NT5E NTNG1 NTRK1 NTRK3 NUCLEOLIN NUDT8 NUP133 NUP160 NUP188 NUP210 NUP214 NUP98 NUTM2G OBSCN OCA2 ODAD1 ODC1 OGDHL OIT3 OLFM2 ONECUT1 OPRK1 OR10A4 OR10A7 OR10AG1 OR10H4 OR10J1 OR10P1 OR10R2 OR13C3 OR13C5 OR1J1 OR1J2 OR1L1 OR1N1 OR2F1 OR2G6 OR2M2 OR2M3 OR2T1 OR2T2 OR2Y1 OR4B1 OR4C12 OR4C13 OR4K14 OR4Q3 OR4X1 OR51A7 OR51E1 OR51F1 OR51L1 OR51S1 OR51T1 OR52A5 OR52L1 OR52R1 OR56B4 OR5AC2 OR5AR1 OR5D13 OR5F1 OR5H6 OR5J2 OR5L1 OR5M9 OR5V1 OR6A2 OR6C2 OR6F1 OR6S1 OR7D4 OR8H1 OR8K5 OR9K2 ORC1 OSBPL5 OSMR OTOA OTUD6A OVCH1 OVGP1 P2RX1 P2RY14 P3H2 P4HTM PABPC3 PACC1 PADI2 PAK5 PAK6 PALB2 PAN3 PAPPA PAPPA2 PARD3B PARL PARP1 PARP8 PARS2 PASK PATJ PAXIP1 PBRM1 PCDH11X PCDH15 PCDH17 PCDH18 PCDH7 PCDHA10 PCDHA13 PCDHA3 PCDHA5 PCDHA6 PCDHA7 PCDHAC1 PCDHB11 PCDHB16 PCDHB2 PCDHB4 PCDHB5 PCDHB7 PCDHGA1 PCDHGA12 PCGF6 PCIF1 PCMTD1 PCNT PCNX2 PCSK2 PDCD11 PDCD4 PDCD6IP PDE12 PDE1C PDE2A PDE4DIP PDE8B PDGFRA PDGFRB PDK3 PDP1 PDS5B PDZRN4 PEAR1 PEBP4 PEG3 PENK PER1 PER3 PFAS PFKM PFKP PGBD3 PGGHG PGK2 PGLYRP2 PGR PHF10 PHF14 PHF2 PHF3 PHIP PHKB PHOX2B PI4KA PIAS2 PIGG PIGK PIGR PIK3C2B PIK3C3 PIK3CA PIK3CG PIK3R1 PIK3R4 PIP4K2C PIP5K1C PKD1L1 PKHD1 PKHD1L1 PKN3 PLA2G3 PLA2G4A PLA2R1 PLAG1 PLAT PLB1 PLCB1 PLCB2 PLCB4 PLCD3 PLCG1 PLCH1 PLCH2 PLCXD3 PLCZ1 PLD2 PLEC PLEKHA7 PLEKHA8 PLEKHG3 PLEKHG6 PLEKHH2 PLEKHH3 PLPP4 PLS1 PLXNA1 PLXNB1 PMEL PML PNLIPRP1 PODN POLD1 POLE POLH POLQ POLR2A PON1 POP1 POSTN POTED POU2F1 PPARGC1A PPEF2 PPFIA2 PPL PPM1E PPM1F PPP1R10 PPP1R12A PPP1R16B PPP1R17 PPP1R3A PPP1R3F PPP1R9A PPP2R1A PPP2R3A PPP4R2 PPP4R4 PPRC1 PRC1 PRDM1 PRDM10 PRDM9 PRELP PREX2 PRKCI PRKCQ PRKD1 PRKD2 PRKD3 PRKDC PRKRA PRLR PRMT8 PROKR2 PROX1 PRP4K PRPF8 PRPS1 PRR12 PRR16 PRRC2A PRSS21 PRSS38 PRSS58 PRX PSG1 PSG3 PSG6 PSKH2 PSMC6 PSMD3 PSME4 PSPC1 PTBP3 PTCH1 PTCH2 PTCHD1 PTCHD3 PTEN PTGER3 PTHLH PTK2 PTPN14 PTPRB PTPRC PTPRD PTPRF PTPRH PTPRJ PTPRK PTPRM PTPRN PTPRS PTPRT PTPRZ1 PUM1 PWP2 PXDN PYGO2 PYROXD1 PZP QKI QRFPR QRICH2 QTGAL RAB11FIP1 RAB11FIP4 RAB3IL1 RAB8A RAC2 RAD23A RAD51D RAD54B RADIL RADX RAG1 RAG2 RALGAPA1 RALGAPB RANBP2 RAP1GAP RAP2B RAPGEF1 RAPGEF6 RAPH1 RARB RASAL1 RASAL2 RASGRF1 RASGRF2 RASGRP3 RB1 RBBP5 RBBP7 RBFOX1 RBL1 RBM19 RBM46 RBP3 RCE1 RELN RESF1 REST RET RETREG1 REV3L RFC1 RFC4 RFX3 RGL1 RGS22 RGS3 RGS6 RGS7 RIC3 RICTOR RIF1 RIGI RIMBP2 RIMS1 RIMS2 RIN3 RIOK1 RIPK4 RNF123 RNF135 RNF20 RNF213 RNPEPL1 ROBO2 ROBO4 ROR1 ROR2 RP1 RPGRIP1 RPRD1A RPS6KA6 RPS6KC1 RPS6KL1 RPTOR RREB1 RSPH10B2 RSPH6A RSPO2 RTTN RUNX1 RUNX1T1 RYR2 RYR3 S1PR4 SACK1B SAFB SALL2 SAMD9 SAP130 SATL1 SAXO6 SBNO1 SC5D SCAF4 SCARA3 SCARF2 SCGN SCN10A SCN11A SCN1A SCN2A SCN3A SCN4A SCN5A SCNN1B SCRIB SCUBE1 SEC14L3 SECISBP2L SEMA3B SEMA4G SEMA5B SEMA6D SEMG1 SEPHS2 SEPTIN4 SERPINA10 SERPINA12 SERPINB7 SERPINE2 SETD2 SETDB1 SF3B1 SF3B4 SFMBT2 SFRP1 SGK1 SH2D3C SH3GL3 SH3TC1 SHQ1 SI SIDT1 SIGLEC1 SIGLEC10 SIGLEC9 SIK3 SIRT5 SIX4 SKAP1 SKIC2 SLAMF6 SLC12A3 SLC12A4 SLC12A5 SLC12A6 SLC12A7 SLC13A5 SLC15A2 SLC16A9 SLC17A7 SLC1A6 SLC1A7 SLC22A7 SLC22A9 SLC24A4 SLC25A13 SLC25A23 SLC25A33 SLC25A47 SLC26A11 SLC26A5 SLC26A8 SLC28A3 SLC30A8 SLC33A1 SLC38A10 SLC39A10 SLC41A2 SLC43A3 SLC44A4 SLC44A5 SLC4A10 SLC4A5 SLC6A15 SLC6A2 SLC6A3 SLC6A5 SLC6A7 SLC7A11 SLC8A1 SLC9A2 SLC9A3 SLC9C1 SLC9C2 SLCO1B3 SLCO1C1 SLCO2A1 SLCO4C1 SLITRK2 SLITRK3 SLITRK4 SLK SLX4 SMAD4 SMARCA2 SMARCA4 SMARCAL1 SMARCB1 SMARCC2 SMC6 SMG1 SMG7 SMURF2 SMYD1 SMYD4 SNAP25 SNCAIP SND1 SNRNP200 SNTB1 SNX13 SNX19 SNX20 SNX21 SNX25 SOCS1 SOHLH1 SOHLH2 SORBS1 SORCS1 SORCS3 SORL1 SOS1 SOX5 SP1 SP110 SP3 SPAG17 SPAG5 SPARCL1 SPAST SPATA21 SPEN SPG11 SPHKAP SPMIP4 SPN SPO11 SPOCD1 SPP2 SPPL2C SPRED3 SPTA1 SPTAN1 SPTB SPTBN1 SPTBN2 SPTBN4 SREBF2 SRGAP3 SRRM2 SRRT SSC4D STAB1 STAB2 STAC2 STAG3 STAT1 STAT4 STK10 STK11 STK31 STK32A STK33 STK36 STK39 STMN4 STON1-GTF2A1L STON2 STRADB STRBP STX12 SUCLA2 SULF1 SULF2 SUN5 SUPV3L1 SUSD3 SYK SYNE1 SYT10 SYT16 SYT5 SYT6 SYT9 SZT2 TACC2 TAF1L TAF4B TAFA2 TBC1D2B TBCEL TBCK TBR1 TBX18 TBX22 TBX4 TBXT TCF12 TCF7L1 TCHHL1 TDRD6 TDRD9 TEC TECPR2 TEK TEKT3 TEKT4 TENM1 TENM4 TERT TESK1 TESK2 TET2 TEX26 TFAP2D TFCP2L1 TFR2 TGFBR1 TGFBR2 TGM3 TGM5 TGS1 THAP9 THBS3 THOC5 THRB TIAM1 TIMELESS TIPIN TLL1 TLN2 TLR3 TLR4 TLR9 TMC5 TMEM123 TMEM131L TMEM132B TMEM132D TMEM225 TMEM260 TMEM82 TMPRSS11A TMPRSS4 TMPRSS6 TMTC4 TNFAIP3 TNFRSF25 TNFRSF9 TNFSF10 TNK2 TNKS2 TNNI3K TNPO1 TNR TNS1 TNS4 TOP1 TOP2A TOP2B TP53 TP53BP1 TP63 TPBG TPO TPR TPTE TPTE2 TRAIP TRAPPC12 TRIM16 TRIM29 TRIM42 TRIM58 TRIM67 TRIM7 TRIM9 TRIO TRIOBP TRIP11 TRIP12 TRMT13 TRPA1 TRPC4 TRPC5 TRPC6 TRPM2 TRPM5 TRPM6 TRPM7 TRPS1 TRRAP TSC2 TSHR TSHZ2 TSHZ3 TSN TSPOAP1 TTC3 TTF1 TTI1 TTLL3 TTN TUBA3C TUBD1 TULP1 TXNDC2 UBE4B UBR4 UBR5 UBXN7 UCP1 UGT1A1 UGT2B7 UIMC1 ULK1 UNC13B UNC45B UNC79 URB2 USH1G USH2A USHBP1 USP16 USP24 USP26 USP29 USP30 USP31 USP34 USP37 USP44 USP53 USP54 USP6 USP8 USPL1 UTP14C UTP20 UTRN VAC14 VARS2 VAV1 VAV3 VCAN VCPIP1 VEPH1 VHL VIPR2 VIRMA VPS13A VPS13B VPS13D VPS18 VPS72 VSTM4 VWF WASF3 WDCP WDFY3 WDR17 WDR35 WDR44 WDR48 WDR53 WDR7 WDR91 WIF1 WIPF2 WNK1 WNK2 WNT2 WRNIP1 WT1 WWC2 WWP2 XIRP1 XIRP2 XKR7 XPNPEP1 XPO7 XRCC5 ZAN ZBTB21 ZBTB32 ZBTB4 ZC3H7A ZC3H7B ZEB2 ZFC3H1 ZFHX4 ZFP2 ZFP64 ZFYVE26 ZFYVE9 ZGRF1 ZHX2 ZKSCAN2 ZMIZ2 ZMYM4 ZMYND8 ZNF148 ZNF160 ZNF189 ZNF217 ZNF26 ZNF28 ZNF281 ZNF282 ZNF300 ZNF317 ZNF318 ZNF333 ZNF343 ZNF385D ZNF432 ZNF438 ZNF439 ZNF442 ZNF454 ZNF521 ZNF528 ZNF536 ZNF546 ZNF560 ZNF569 ZNF574 ZNF638 ZNF644 ZNF668 ZNF696 ZNF804B ZNF827 ZNF830 ZNF879 ZNHIT6 ZNRF4 ZSCAN20 ZSCAN22 ZSCAN5A ZSWIM2 ZZEF1 ZZZ3
Column: 13277_2014_2444_MOESM4_ESM.xls-Sheet1-Supplementary_Table_4
Caption: (XLS 216 KB)

Paper: PMC4244698 (part 1 of 2)
